Paper: PMC11917441
Gene lists read by software from the paper's tables and supplementary files (Rummagene). Names were converted to human gene symbols, whatever the organism studied; row order is not kept.

Column: ab-24-0631.nxml-Table_1-Categories
Genes (10): FKBP4, PARK7, PRDX4, AKR1B1, PRDX5, LANCL1, GSTM4, GLRX, PDIA6, GSTA2

Column: ab-24-0631.nxml-Table_2-Protein
Genes (5): GAPDHS, GAPDH, PGP, LDHC, FBP1
